Paper: PMC11179119
Gene lists read by software from the paper's tables and supplementary files (Rummagene). Names were converted to human gene symbols, whatever the organism studied; row order is not kept.

Column: bbae287.nxml-Table_3-Target_name
Genes (10): TNF, IFNG, IL4, STAT3, IL6, IL1B, IL2, STAT1, IL13, IL10

Column: bbae287.nxml-Table_3-Target_name_1
Genes (10): CSF2, CD40, JAK2, ITGAM, PTPRC, TP53, JAK1, EGFR, NFKB1, IL5
